Gene lists read by software from the paper's tables and supplementary files (Rummagene). Names were converted to human gene symbols, whatever the organism studied; row order is not kept.

Genes (760): AADAT, AASS, ABCA2, ABCB1, ABCC3, ABHD5, ABI3BP, ABLIM1, ABTB3, ACKR2, ACOT9, ACOX2, ACSBG2, ACSS3, ADAM12, ADD3, ADGRA3, ADGRG2, ADGRG6, ADGRL2, ADRA1B, ADTRP, AGPAT2, AHR, AIG1, AKR1B10, ALCAM, ALDH6A1, ALPK1, ALS2CL, AMOTL1, ANGPT1, ANGPTL4, ANK3, ANKDD1B, ANKS1B, ANPEP, ANXA7, AOX1, AP1S3, APBA3, APCDD1, APP, AR, AREG, AREL1, ARHGAP32, ARHGAP8, ARHGEF10L, ARHGEF26, ARID5B, ARL5B, ARRDC4, ARSH, ARSJ, ASAP2, ASB3, ASB9, ASCL3, ASPN, ASS1, ATP2A3, ATP2B4, ATP2C2, ATP6V1C2, ATP6V1G3, ATP8B1, ATP9A, AXIN2, B3GNT2, BACE2, BAIAP2L1, BATF3, BCHE, BCL9L, BCO2, BDH2, BDKRB1, BEAN1, BEND5, BICD1, BMP2, BMP4, BMPER, BMPR1A, BST1, C1orf198, C1orf21, CAB39L, CACHD1, CADM2, CAMKK1, CAPN5, CARMIL1, CASS4, CASTOR2, CASZ1, CAVIN1, CAVIN2, CCDC50, CCN4, CCR6, CD1C, CD24, CD247, CD3D, CDC42BPA, CDC42EP1, CDC42EP3, CDC42EP4, CDCP1, CDH1, CDH17, CDH2, CDKL1, CDKN1A, CDS1, CELSR1, CEMIP, CFD, CFTR, CGN, CGNL1, CHDH, CHRDL1, CHRNA9, CHST9, CKAP4, CKB, CLEC3B, CLSTN1, CNKSR2, CNR1, COBLL1, COL17A1, COL18A1, COL21A1, COL28A1, COL4A5, COL4A6, COL6A3, COMMD1, CPAMD8, CPM, CPNE2, CPNE4, CPQ, CRABP1, CREB3L1, CRIM1, CRYL1, CRYM, CSGALNACT1, CSRP2, CSTB, CTNNA1, CTNNB1, CTSK, CTTN, CTTNBP2, CWH43, CX3CL1, CX3CR1, CXCL14, CXXC5, CYFIP1, CYP46A1, CYP8B1, CYTIP, CYYR1, DAAM1, DAAM2, DAB2, DCLK3, DDAH1, DDHD2, DENND2C, DENND3, DENND4C, DENND5A, DGKK, DHRS3, DIO2, DIPK1B, DLG5, DLL1, DMD, DNAH7, DNAJC16, DOCK1, DOCK11, DOCK4, DPCD, DPYD, DSCAM, DSCAML1, DSG2, DTNA, DUSP5, DUSP7, DYRK2, ECM2, EFCC1, EFNB2, EGFL6, EGFR, EHHADH, ELF3, EMP2, ENC1, ENDOD1, ENO2, ENPP3, EPAS1, EPB41L3, EPHA4, EPHB2, EPS8L2, ERBB2, ERN1, ESRP2, ETS2, ETV1, ETV4, EVC, F10, F7, FABP4, FABP7, FAM117A, FAM131B, FAM135A, FANCB, FARP1, FAT2, FBN2, FCHSD1, FGFR1, FGFR2, FGFR4, FGFRL1, FGG, FGL1, FHDC1, FHL1, FHL5, FILIP1L, FKBP9, FMN1, FNBP1L, FNDC3B, FNIP2, FOXI1, FOXO3, FOXP4, FRAS1, FST, FUT9, FZD6, G0S2, GAB1, GALNT3, GATA3, GCG, GEM, GFPT1, GIPC2, GJC2, GLA, GLCCI1, GLI3, GLRB, GLRX, GLUL, GNAL, GNAQ, GNG10, GNPTAB, GPC5, GPR141, GPR39, GPRIN2, GPX8, GRID1, GSTA4, GTF2IRD1, HAAO, HAVCR1, HECTD2, HES4, HIC2, HIP1, HMGN3, HOXA11, HOXA9, HPGDS, HPX, HRH2, HS1BP3, HSD17B4, HSPA2, HSPH1, HTR2B, HTR4, ICA1, ICOSLG, IFI27L2, IGF1R, IGF2BP2, IGSF1, IKZF2, IL17REL, IL18, IL1R1, IL33R, IL7, INHBB, INPP5D, INSC, IQGAP2, IQSEC1, IRAG1, IRAG2, IRF6, ITGA6, ITGA8, ITGAV, ITGB4, ITM2B, JAG1, JAG2, JCAD, JMJD6, JPH1, JUP, KANK1, KAT2B, KCNJ2, KCNJ8, KCNK17, KCNK5, KCTD3, KDELR3, KIF21A, KIF9, KITLG, KLF15, KLF3, KLHL18, KRT20, LAMA2, LAMA4, LAMB1, LAMB2, LAMB3, LCAT, LGALS3, LGI1, LIFR, LIMA1, LIMK1, LMO4, LMO7, LPAR1, LPL, LRP5, LRRC1, LRRC17, LRRK1, LRRK2, LTB4R, LTBP1, LURAP1, LY6E, LYPD6B, LYRM1, LYVE1, LYZ, MAFB, MAL, MAML2, MAML3, MAOA, MAP3K13, MAP4K4, MAP7, MAPK13, MAPKAPK3, MAT1A, MB21D2, MBOAT2, MCF2L, ME3, MECOM, MEIS1, MEOX2, MET, MFAP5, MFGE8, MGLL, MGST1, MGST2, MICALL2, MITF, MLKL, MMP7, MPZL2, MPZL3, MX1, MXRA8, MYBL2, MYO1A, MYO1B, MYO1G, MYO5C, MYOF, MYOM1, NADK, NAPEPLD, NAV2, NCAM1, NEDD9, NEK3, NET1, NETO2, NFE2L2, NFIB, NFKBID, NGF, NHS, NHSL1, NIBAN2, NIPAL1, NKD1, NMRAL1, NMU, NOS2, NPAS2, NPC1, NPNT, NPR3, NR1D2, NREP, NRG4, NRXN3, NTNG1, NUP214, OBSCN, OCLN, OGN, OLFML1, OLFML2B, ORMDL1, OSBPL3, OSBPL7, OSGIN1, OTUD7A, P2RY13, P2RY2, PAK1, PAM, PAMR1, PARD6G, PARP6, PARVA, PCDH1, PCDH18, PCDHA12, PCGF5, PCTP, PDE1C, PDE5A, PDE9A, PDGFA, PDGFB, PDGFC, PDLIM1, PDLIM4, PEX11G, PGS1, PHOSPHO1, PHTF1, PHYKPL, PI4K2B, PID1, PIGR, PIK3IP1, PIP4P2, PIP5K1B, PITPNM1, PIWIL1, PKD1, PKIB, PLA2G4A, PLCB4, PLCD1, PLEK, PLEKHB2, PLEKHG1, PLEKHG5, PLOD2, PLPP4, PLPPR5, PLTP, PM20D1, PMP22, PNRC1, PODN, POF1B, POSTN, PPARA, PPARG, PPDPF, PPFIBP2, PPL, PPM1H, PPM1L, PRDM5, PRICKLE1, PRLR, PRMT8, PROS1, PRR5, PRRG1, PRSS23, PRSS35, PSEN1, PTBP3, PTCHD1, PTCHD3, PTGDS, PTGER4, PTGFR, PTGFRN, PTGS1, PTPN13, PTPN14, PTPRE, PTPRF, PTPRM, PTPRO, PTPRU, PTS, PTX3, PWWP2B, PXYLP1, QPCT, R3HDM1, RAB11FIP3, RAB17, RAB37, RAB7B, RALGPS1, RALY, RAMP1, RARB, RARRES1, RASA3, RASGEF1C, RASSF6, RBM47, RBP5, RCC2, RDH10, RERGL, RGS5, RHPN2, RIPK2, RIPOR2, RNASET2, ROPN1L, ROR1, ROS1, S100A11, S100A16, S100A6, SACK1H, SALL1, SAMHD1, SCARB2, SCG2, SCN2A, SCN9A, SCRN1, SCUBE1, SDC1, SDC2, SDC4, SDK1, SEC24D, SELENBP1, SELENOO, SEMA3C, SEMA5A, SEMA5B, SEMA6A, SEMA6D, SERHL2, SERINC2, SERPINE2, SESTD1, SFRP1, SGCD, SGSM1, SH3D19, SH3TC2, SH3YL1, SHROOM2, SLC11A1, SLC13A5, SLC16A7, SLC1A6, SLC20A2, SLC22A23, SLC25A29, SLC26A3, SLC27A6, SLC2A3, SLC2A9, SLC31A1, SLC35C1, SLC39A11, SLC39A13, SLC39A8, SLC3A1, SLC40A1, SLC41A3, SLC44A3, SLC46A2, SLC4A4, SLC5A1, SLC60A1, SLC7A2, SLC9A1, SLCO2B1, SLCO4C1, SLCO5A1, SLIT2, SMAD6, SNTB1, SNX18, SNX7, SNX8, SOCS2, SORL1, SOX13, SPEF2, SPIC, SPINT1, SPIRE2, SPP1, SRC, SRD5A2, SRD5A3, SRPX, SSBP2, ST14, ST3GAL6, ST8SIA5, STAT2, STEAP2, STEAP3, STEAP4, STK32C, STON2, STXBP6, STYK1, SULF2, SULT1B1, SVEP1, SYNE2, SYNJ2, SYNPO2, SYT1, SYT8, SYTL2, TAAR1, TAX1BP3, TBC1D2, TBC1D8, TBX3, TBX6, TCF12, TCF7L2, TEAD3, TECPR1, TENM3, TESC, TF, TFEC, TGFB2, TGM2, TGM4, THBS1, THNSL1, TIAM2, TIMD4, TJP1, TJP2, TJP3, TLR3, TLR5, TMC5, TMEM116, TMEM130, TMEM171, TMEM184A, TMEM37, TMEM51, TNFAIP2, TNFRSF13C, TNFRSF19, TNFSF10, TNFSF15, TNRC18, TOM1, TP63, TPBG, TPK1, TPM2, TREM2, TRIM25, TRIM66, TRIO, TSC22D1, TSHZ3, TSKU, TSPAN13, TSPAN15, TSPAN8, TSPAN9, TTPAL, TUFT1, TUT4, TWF1, TXK, TXN, TYRO3, UBASH3B, UGCG, UGT8, UTRN, VASN, VDAC1, VNN1, VPS9D1, VSTM4, WDR37, WLS, WSCD1, WWTR1, XDH, YAP1, YES1, ZC3H12D, ZFHX4, ZNF385B, ZNF462, ZNF618, ZRANB3
Column: JVI.00861-19-sd001.xlsx-Supplementary_Table_1-Unnamed_1
Caption: Supplemental file 1

Genes (59): ACKR2, ALCAM, BANK1, BCL9L, CCR6, CD1C, CD24, CD247, CD3D, CNKSR2, CX3CL1, CX3CR1, CXCL14, CXXC5, CYTIP, DNAJC16, ERBB2, ETS2, FABP4, HSPA2, HSPH1, IFI27L2, IGSF1, IKZF2, IL17REL, IL18, IL1R1, IL33R, IL34, IL7, IRF6, LIFR, LY6E, LYZ, MAFB, MAL, MET, MYBL2, NFKBID, RAB11FIP1, RAB37, RAB7B, RASA3, RASGEF1C, RASSF6, RHOH, ROS1, SOCS2, SRC, ST14, TGFB2, TIAM2, TLR5, TNFAIP2, TNFRSF13C, TNFSF15, TP63, YAP1, YES1
Column: JVI.00861-19.nxml--Gene_name
Caption: Supplemental file 1

Paper: PMC6854487
